Paper: PMC8702184
Gene lists read by software from the paper's tables and supplementary files (Rummagene). Names were converted to human gene symbols, whatever the organism studied; row order is not kept.

Column: genes-12-01874.nxml--Time_Point
Caption: Twenty-one transcripts were determined to be differentially expressed at PFDR < 0.05 (**Table 1**)  Transcripts significantly differentially expressed between treatment groups (EPO vs. control) across two time points. D = day, log2FC = log2 of fold change, AveExpr = average expression across all samples, p.Value = raw p-value, adj.p.Val = FDR corrected p-value. Bolded transcripts are those that are significantly differentially expressed at more than one time comparisonD7 v D0C13H16orf54LOC100630352SLC16A13ARHGEF3LOC111776172LOC106783439LOC111767722PUM2CCDC6INTS10SAV1RBBP7ACVR1BCHTOPNSG1ZBTB14D7 v D3SLC20A1D28 v D0D28 v D7LOC100066849WBP11D49 v D7
Genes (11): SLC16A13, WBP11, NSG1, ZBTB14, ARHGEF3, SLC20A1, SAV1, ACVR1B, INTS10, RBBP7, CCDC6
